Paper: PMC11046024
Gene lists read by software from the paper's tables and supplementary files (Rummagene). Names were converted to human gene symbols, whatever the organism studied; row order is not kept.

Column: cm9-137-0921.nxml-Table_1-Sirtuins
Genes (7): SIRT1, SIRT2, SIRT3, SIRT4, SIRT5, SIRT6, SIRT7
